Paper: PMC4909543
Source: Rummagene, which extracts columns of genes from supplementary tables. Genes are given as human symbols even where the study used another organism, and not in the table's order.

Column: v1.xml-Table_1-Genea
Genes (6): CYP17A1 EIF3H RPS21 SPSB2 TFEB VTI1A

Column: v1.xml-Table_2-Geneb; v1.xml-Table_3-The_likely_candidate_gene
Genes (5): CYP17A1 EIF3H RPS21 SPSB2 TFEB
